Source: Rummagene, which extracts columns of genes from supplementary tables. Genes are given as human symbols even where the study used another organism, and not in the table's order.

Genes (16): FGA HBA1 A2M FGB ALB MYH9 FGG ITGA2B C4B C4A AZGP1 ITIH4 APOA1 C3 HBB APOB
Column: v1.xml-Table_3-Proteins

Paper: PMC13679111
